Source: Rummagene, which extracts columns of genes from supplementary tables. Genes are given as human symbols even where the study used another organism, and not in the table's order.

Genes (803): AASS ABCA1 ABLIM1 ABTB3 ACADSB ACADVL ACER3 ADAM12 ADD2 ADPRM ADRA2C ADRB2 AEN AGAP3 AGO1 AGPAT4 AHCTF1 AKAP12 ALDH18A1 ALDH1A2 ALDH3A2 ALKBH5 ALPG ALPP AMER1 AMN AMOTL2 ANGPTL2 ANKDD1A ANKFY1 ANXA2 ANXA3 APH1B APOE ARHGAP31 ARHGAP6 ARL3 ARL4C ARPIN ARRB1 ARRB2 ARTN ASPH ASPM ASS1 ATAD3B ATE1 ATF5 ATN1 ATP10A ATP1B2 ATP5PF ATPAF2 ATRNL1 AURKB AVPI1 B2M B9D1 BACE2 BANK1 BBIP1 BCAN BCAP31 BCCIP BEX1 BEX5 BMERB1 BMP2 BMPR1A BMPR2 BNIP3 BSG BTAF1 BTRC BUB3 C10orf88 C13orf42 C14orf39 C16orf54 C1QTNF9B C2CD4C C5orf63 C6orf132 CA4 CACUL1 CALR CARD16 CASP7 CCDC125 CCDC152 CCDC186 CCDC8 CCDC80 CCN1 CCN2 CCNA1 CCND1 CCND2 CD164L2 CD44 CD63 CD70 CD81 CDH2 CDH3 CDK5R1 CDKN2B CDX2 CENPF CENPX CFAP95 CFLAR CHRNB1 CKMT1A CKMT1B CLDN10 CLDN11 CLDN3 CLDN6 CLU CMTR1 CNOT12 CNOT6 CNR1 COL2A1 COL4A1 COL5A1 COL9A2 COPS3 CORO6 COX10 COX15 COX5A CPE CPED1 CPHXL CPHXL2 CPS1 CPT1A CRABP2 CREBZF CRIP2 CRIPTO CRK CRYGD CSMD2 CTBP2 CTCFL CTSF CUX1 CYB5R2 CYBB DAG1 DDIT4 DDX19B DECR1 DHCR24 DHRS2 DHX33 DIO3 DLG4 DLK1 DNAAF5 DNASE2 DOK6 DPEP3 DPPA3 DPPA4 DPYSL3 DPYSL4 DRD4 DRG1 DTX3L DUSP19 DUSP2 DUSP6 DUXA DYNC1H1 DYNC2H1 ECHS1 ECM2 EDARADD EDRF1 EEF1AKMT2 EFNB3 EFR3B EIF3A EIF5A ELAC2 ELAVL3 ELAVL4 ELOVL3 EMILIN2 EMP2 EMX2 ENTPD2 EPAS1 EPCAM EPHA1 EPN2 EPS8L2 ERLIN1 ERV3-1 ESX1 ESYT2 ETS1 FAM124A FAM153A FAM178B FAM204A FAM53B FAM90A1 FAR2 FBL FBXW8 FERMT1 FES FEV FGFBP3 FIGN FKBP9 FLRT2 FNDC5 FOLH1 FOXA2 FOXE1 FOXN3 FRG2C FRMPD4 FSTL4 FUT9 FXR2 GABRA5 GABRB3 GAGE1 GAL3ST3 GALC GASK1B GCNT2 GDA GDF15 GEMIN4 GFRA3 GID4 GJA1 GLDC GLG1 GLOD4 GLRX3 GOLGB1 GOLIM4 GOT1 GPAM GPD2 GPM6A GPR12 GPRASP2 GPRC5B GPRC5C GRIN2C GRK5 GSTP1 GTSF1 GUF1 GYG2 GYPE H1-1 H1-2 H2AC14 H2AZ2 H2BC1 H2BC26 H3Y1 H3Y2 HASPIN HAUS7 HBA2 HCK HCLS1 HDAC8 HEATR5A HECA HECTD2 HELLS HEY2 HHIP HIC1 HLA-A HLA-B HLA-DRB1 HMGA2 HMGB3 HMX3 HOOK1 HOXD11 HPS1 HPS6 HS3ST1 HS3ST3A1 HSPA12A HSPA2 HSPA6 HSPH1 IAH1 ID2 IFI16 IFT27 IFT74 IGDCC3 IGSF21 IKZF5 ILF2 ILRUN INA IPCEF1 IRX1 IRX4 ITGAV ITM2C ITPR2 ITPRIP ITPRIPL2 JMJD1C KANSL3 KCNAB3 KCNH5 KCNMA1 KCTD8 KDM5B KDM6B KHDC1L KIAA0753 KIAA1217 KIF11 KIF20B KIF21A KIF26B KISS1R KLF17 KLHDC9 KLRD1 KRCC1 KRT19 KRT8 KRTCAP3 L1TD1 LAMB1 LANCL3 LBX2 LCLAT1 LDB2 LEFTY2 LEUTX LGALS3BP LHX9 LIMCH1 LIN28A LITAF LIX1 LMOD3 LOC124906010 LPAR2 LPAR3 LRRC61 LRRC8B LRRN3 LUZP2 MACF1 MAEL MAL2 MAP1A MAP1LC3A MAP2K3 MAP2K4 MAP7D2 MAPT MBD3L2 MBD3L2B MBD3L5 MCCC2 MCMBP MCTS1 MCUB ME1 MED31 MEIS1 METAP1 METTL16 MFHAS1 MFNG MGAT5 MGMT MGST2 MIPOL1 MKI67 MLLT6 MMP14 MMP20 MMP25 MORN4 MPRIP MRM3 MSN MT1A MT1E MT2A MTG1 MYBPC1 MYD88 MYH10 MYH11 MYOD1 MYOM1 MYOZ1 MZT2B NAA11 NAGS NAT14 NBPF10 NCAM1 NCBP3 NCOR1 NDEL1 NDN NDUFB8 NEDD9 NEFM NEURL1 NFYB NHLH2 NHLRC2 NHS NKX2-3 NLGN2 NLRC5 NLRP2 NME8 NNT NOC3L NOLC1 NPFFR2 NPM3 NPTN NSMCE4A NTRK3 NUP88 NXN OCIAD2 OLFML3 OLIG2 OPRK1 OR10K2 OR51B5 ORAI2 PABPC4 PAFAH1B1 PAK5 PALM3 PAPOLG PARP14 PARVB PAX5 PCDH11X PCDH18 PCLO PCSK9 PCYOX1 PDCD11 PDE1C PDE4D PDGFA PDIA6 PDLIM3 PDZD11 PDZD8 PEBP1 PELP1 PER3 PFAS PGAP4 PGCKA1 PGK1 PHLDA2 PIGL PIK3R3 PIMREG PINLYP PITX1 PJA1 PLA1A PLAAT1 PLAAT4 PLAC8 PLCL2 PLD2 PLEK2 PLEKHA1 PLEKHG1 PLIN2 PLIN5 PLPP4 PLXNA2 PMM1 PNMA5 PODXL POLR1G POLR2A POLR2L POMC POSTN POTEC POTEE POTEH PPP1R1A PPP2R2D PRAC1 PRAC2 PRAF2 PRAMEF1 PRAMEF12 PRAMEF14 PRAMEF15 PRAMEF18 PRAMEF19 PRAMEF4 PRAMEF5 PRAMEF6 PRAMEF9 PRDM13 PRDX3 PRKCB PROB1 PROKR1 PROM1 PRPF8 PRR20G PRRC2C PRTFDC1 PSD PSG2 PSMB8 PSMB9 PSTK PTCHD1 PTGER2 PTGER3 PTGFR PTGR1 PTGS2 PTP4A3 PTPRG PWWP2B PXMP4 PYGO1 QPRT RAB11FIP1 RAB11FIP2 RAB15 RABEP1 RARRES2 RASL10A RBBP6 RBM20 RBP1 RBP4 RBP7 RCAN1 RCCD1 RDM1 RELN RFPL1 RFPL2 RFPL4AL1 RFX4 RGS10 RGS16 RNF135 RNF157 RNFT2 RPA1 RPL10L RPL22L1 RPL26 RPP25 RPS4X RTN4RL1 RUNX1T1 RUNX3 RYR2 SALL3 SALL4 SAMD5 SAT2 SC5D SCAMP1 SCD SCN9A SCO1 SCX SDC2 SELENBP1 SEMA3C SEMA3E SEMA6A SERGEF SERPINF1 SERPINH1 SEZ6L2 SFRP2 SFXN4 SGCD SGMS1 SH3BGRL SH3GL3 SH3PXD2A SH3RF3 SHISA2 SHMT1 SHOC2 SHROOM3 SIX6 SKAP2 SLC12A3 SLC16A2 SLC1A6 SLC25A23 SLC2A1 SLC2A3 SLC34A2 SLC38A5 SLC43A1 SLC43A2 SLC50A1 SLC68A1 SLC6A11 SLC7A3 SLFN11 SLIT1 SLIT3 SLITRK3 SLITRK4 SLK SMC3 SMIM10L2A SMIM15 SMPDL3B SMYD4 SNRPN SOHLH2 SORL1 SOWAHC SOX11 SOX13 SOX17 SOX4 SOX6 SPAAR SPAG1 SPAG16 SPAG6 SPAG7 SPARC SPATA18 SPECC1 SPESP1 SPHK1 SPIN4 SPOCK1 SPOCK2 SPON2 SQSTM1 SRCAP SREBF1 SRPK3 SSRP1 ST14 ST8SIA5 STC1 STK11IP STK31 STK32C STK4 STRA6 STX16 SV2A SYCP3 SYT6 SYT7 TAF5 TAF7L TAOK3 TBC1D24 TBX5 TCEA3 TCF7L2 TCTN3 TFAM TFAP2C THSD4 TIAL1 TIMP1 TINAGL1 TLCD3A TLE4 TLX1 TLX2 TM9SF3 TMC1 TMEM107 TMEM11 TMEM150A TMEM156 TMEM168 TMEM254 TMEM256 TMEM59L TMSB15A TNFRSF10A TNFRSF18 TNFSF9 TOP3A TOX2 TP53 TPD52 TPR TPRX1 TRAPPC3L TRHDE TRIM38 TRIM4 TRIM43 TRIM43B TRIM44 TRIM48 TRIM49 TRIM49B TRIM49D1 TRIM49D2 TRIM51 TRIM59 TRIM9 TRPS1 TRUB1 TSPAN13 TSPAN6 TSPYL5 TSR1 TTC19 TTL TUBB2A TUBB2B TUBG2 TUBGCP2 TWNK UBALD2 UBE2C UBE2Q2 UFD1 UGT8 ULK3 UNCX UROS USP22 USP44 USP47 VAMP2 VAT1 VAX1 VCAN VCX2 VCX3A VCX3B VGF VIT VSIG10 WDFY4 WDR45 WIPF3 WWC3 XPOT YIPF6 YWHAE ZCRB1 ZEB1 ZEB2 ZER1 ZFYVE27 ZIC3 ZMIZ1 ZMYM3 ZNF232 ZNF280D ZNF286A ZNF462 ZNF511 ZNF532 ZNF606 ZNF681 ZNF703 ZNF785 ZSCAN4 ZSCAN5B ZZEF1
Column: elife-96850-supp5.xlsx-Sheet_1-gene_id

Genes (809): AASS ABCA1 ABLIM1 ABTB3 ACADSB ACADVL ACER3 ADAM12 ADD2 ADPRM ADRA2C ADRB2 AEN AGAP3 AGO1 AGPAT4 AHCTF1 AKAP12 ALDH18A1 ALDH1A2 ALDH3A2 ALKBH5 ALPG ALPP AMER1 AMN AMOTL2 ANGPTL2 ANKDD1A ANKFY1 ANXA2 ANXA3 APH1B APOE ARHGAP31 ARHGAP6 ARL3 ARL4C ARPIN ARRB1 ARRB2 ARTN ASPH ASPM ASS1 ATAD3B ATE1 ATF5 ATN1 ATP10A ATP1B2 ATP5PF ATPAF2 ATRNL1 AURKB AVPI1 B2M B9D1 BACE2 BANK1 BBIP1 BCAN BCAP31 BCCIP BEX1 BEX5 BMERB1 BMP2 BMPR1A BMPR2 BNIP3 BSG BTAF1 BTRC BUB3 C10orf88 C13orf42 C14orf39 C16orf54 C1QTNF9B C2CD4C C5orf63 C6orf132 CA4 CACUL1 CALR CARD16 CASP7 CCDC125 CCDC152 CCDC186 CCDC8 CCDC80 CCN1 CCN2 CCNA1 CCND1 CCND2 CD164L2 CD44 CD63 CD70 CD81 CDH2 CDH3 CDK5R1 CDKN2B CDX2 CENPF CENPX CFAP95 CFLAR CHRNB1 CKMT1A CKMT1B CLDN10 CLDN11 CLDN3 CLDN6 CLU CMTR1 CNOT12 CNOT6 CNR1 COL2A1 COL4A1 COL5A1 COL9A2 COPS3 CORO6 COX10 COX15 COX5A CPE CPED1 CPHXL CPHXL2 CPS1 CPT1A CRABP2 CREBZF CRIP2 CRIPTO CRK CRYGD CSMD2 CTBP2 CTCFL CTSF CUX1 CYB5R2 CYBB DAG1 DDIT4 DDX19B DECR1 DHCR24 DHRS2 DHX33 DIO3 DLG4 DLK1 DNAAF5 DNASE2 DOK6 DPEP3 DPPA3 DPPA4 DPYSL3 DPYSL4 DRD4 DRG1 DTX3L DUSP19 DUSP2 DUSP6 DUXA DYNC1H1 DYNC2H1 ECHS1 ECM2 EDARADD EDRF1 EEF1AKMT2 EFNB3 EFR3B EIF3A EIF5A ELAC2 ELAVL3 ELAVL4 ELOVL3 EMILIN2 EMP2 EMX2 ENTPD2 EPAS1 EPCAM EPHA1 EPN2 EPS8L2 ERLIN1 ERV3-1 ESX1 ESYT2 ETS1 FAM124A FAM153A FAM178B FAM204A FAM53B FAM90A1 FAR2 FBL FBXW8 FERMT1 FES FEV FGFBP3 FIGN FKBP9 FLRT2 FNDC5 FOLH1 FOXA2 FOXE1 FOXN3 FRG2C FRMPD4 FSTL4 FUT9 FXR2 GABRA5 GABRB3 GAGE1 GAL3ST3 GALC GASK1B GCNT2 GDA GDF15 GEMIN4 GFRA3 GID4 GJA1 GLDC GLG1 GLOD4 GLRX3 GOLGB1 GOLIM4 GOT1 GPAM GPD2 GPM6A GPR12 GPRASP2 GPRC5B GPRC5C GRIN2C GRK5 GSTP1 GTSF1 GUF1 GYG2 GYPE H1-1 H1-2 H2AC14 H2AZ2 H2BC1 H2BC26 H3Y1 H3Y2 HASPIN HAUS7 HBA2 HCK HCLS1 HDAC8 HEATR5A HECA HECTD2 HELLS HEY2 HHIP HIC1 HLA-A HLA-B HLA-DRB1 HMGA2 HMGB3 HMX3 HOOK1 HOXD11 HPS1 HPS6 HS3ST1 HS3ST3A1 HSPA12A HSPA2 HSPA6 HSPH1 IAH1 ID2 IFI16 IFT27 IFT74 IGDCC3 IGSF21 IKZF5 ILF2 ILRUN INA IPCEF1 IRX1 IRX4 ITGAV ITM2C ITPR2 ITPRIP ITPRIPL2 JMJD1C KANSL3 KCNAB3 KCNH5 KCNMA1 KCTD8 KDM5B KDM6B KHDC1L KIAA0753 KIAA1217 KIF11 KIF20B KIF21A KIF26B KISS1R KLF17 KLHDC9 KLRD1 KRCC1 KRT19 KRT8 KRTCAP3 L1TD1 LAMB1 LANCL3 LBX2 LCLAT1 LDB2 LEFTY2 LEUTX LGALS3BP LHX9 LIMCH1 LIN28A LITAF LIX1 LMOD3 LPAR2 LPAR3 LRRC61 LRRC8B LRRN3 LUZP2 MACF1 MAEL MAL2 MAP1A MAP1LC3A MAP2K3 MAP2K4 MAP7D2 MAPT MBD3L2 MBD3L2B MBD3L5 MCCC2 MCMBP MCTS1 MCUB ME1 MED31 MEIS1 METAP1 METTL16 MFHAS1 MFNG MGAT5 MGMT MGST2 MIPOL1 MKI67 MLLT6 MMP14 MMP20 MMP25 MORN4 MPRIP MRM3 MSN MT-ATP8 MT-CO1 MT-CO2 MT-ND1 MT-ND2 MT-ND4L MT-ND6 MT1A MT1E MT2A MTG1 MYBPC1 MYD88 MYH10 MYH11 MYOD1 MYOM1 MYOZ1 MZT2B NAA11 NAGS NAT14 NBPF10 NCAM1 NCBP3 NCOR1 NDEL1 NDN NDUFB8 NEDD9 NEFM NEURL1 NFYB NHLH2 NHLRC2 NHS NKX2-3 NLGN2 NLRC5 NLRP2 NME8 NNT NOC3L NOLC1 NPFFR2 NPM3 NPTN NSMCE4A NTRK3 NUP88 NXN OCIAD2 OLFML3 OLIG2 OPRK1 OR10K2 OR51B5 ORAI2 PABPC4 PAFAH1B1 PAK5 PALM3 PAPOLG PARP14 PARVB PAX5 PCDH11X PCDH18 PCLO PCSK9 PCYOX1 PDCD11 PDE1C PDE4D PDGFA PDIA6 PDLIM3 PDZD11 PDZD8 PEBP1 PELP1 PER3 PFAS PGAP4 PGCKA1 PGK1 PHLDA2 PIGL PIK3R3 PIMREG PINLYP PITX1 PJA1 PLA1A PLAAT1 PLAAT4 PLAC8 PLCL2 PLD2 PLEK2 PLEKHA1 PLEKHG1 PLIN2 PLIN5 PLPP4 PLXNA2 PMM1 PNMA5 PODXL POLR1G POLR2A POLR2L POMC POSTN POTEC POTEE POTEH PPP1R1A PPP2R2D PRAC1 PRAC2 PRAF2 PRAMEF1 PRAMEF12 PRAMEF14 PRAMEF15 PRAMEF18 PRAMEF19 PRAMEF4 PRAMEF5 PRAMEF6 PRAMEF9 PRDM13 PRDX3 PRKCB PROB1 PROKR1 PROM1 PRPF8 PRR20G PRRC2C PRTFDC1 PSD PSG2 PSMB8 PSMB9 PSTK PTCHD1 PTGER2 PTGER3 PTGFR PTGR1 PTGS2 PTP4A3 PTPRG PWWP2B PXMP4 PYGO1 QPRT RAB11FIP1 RAB11FIP2 RAB15 RABEP1 RARRES2 RASL10A RBBP6 RBM20 RBP1 RBP4 RBP7 RCAN1 RCCD1 RDM1 RELN RFPL1 RFPL2 RFPL4AL1 RFX4 RGS10 RGS16 RNF135 RNF157 RNFT2 RPA1 RPL10L RPL22L1 RPL26 RPP25 RPS4X RTN4RL1 RUNX1T1 RUNX3 RYR2 SALL3 SALL4 SAMD5 SAT2 SC5D SCAMP1 SCD SCN9A SCO1 SCX SDC2 SELENBP1 SEMA3C SEMA3E SEMA6A SERGEF SERPINF1 SERPINH1 SEZ6L2 SFRP2 SFXN4 SGCD SGMS1 SH3BGRL SH3GL3 SH3PXD2A SH3RF3 SHISA2 SHMT1 SHOC2 SHROOM3 SIX6 SKAP2 SLC12A3 SLC16A2 SLC1A6 SLC25A23 SLC2A1 SLC2A3 SLC34A2 SLC38A5 SLC43A1 SLC43A2 SLC50A1 SLC68A1 SLC6A11 SLC7A3 SLFN11 SLIT1 SLIT3 SLITRK3 SLITRK4 SLK SMC3 SMIM10L2A SMIM15 SMPDL3B SMYD4 SNRPN SOHLH2 SORL1 SOWAHC SOX11 SOX13 SOX17 SOX4 SOX6 SPAAR SPAG1 SPAG16 SPAG6 SPAG7 SPARC SPATA18 SPECC1 SPESP1 SPHK1 SPIN4 SPOCK1 SPOCK2 SPON2 SQSTM1 SRCAP SREBF1 SRPK3 SSRP1 ST14 ST8SIA5 STC1 STK11IP STK31 STK32C STK4 STRA6 STX16 SV2A SYCP3 SYT6 SYT7 TAF5 TAF7L TAOK3 TBC1D24 TBX5 TCEA3 TCF7L2 TCTN3 TFAM TFAP2C THSD4 TIAL1 TIMP1 TINAGL1 TLCD3A TLE4 TLX1 TLX2 TM9SF3 TMC1 TMEM107 TMEM11 TMEM150A TMEM156 TMEM168 TMEM254 TMEM256 TMEM59L TMSB15A TNFRSF10A TNFRSF18 TNFSF9 TOP3A TOX2 TP53 TPD52 TPR TPRX1 TRAPPC3L TRHDE TRIM38 TRIM4 TRIM43 TRIM43B TRIM44 TRIM48 TRIM49 TRIM49B TRIM49D1 TRIM49D2 TRIM51 TRIM59 TRIM9 TRPS1 TRUB1 TSPAN13 TSPAN6 TSPYL5 TSR1 TTC19 TTL TUBB2A TUBB2B TUBG2 TUBGCP2 TWNK UBALD2 UBE2C UBE2Q2 UFD1 UGT8 ULK3 UNCX UROS USP22 USP44 USP47 VAMP2 VAT1 VAX1 VCAN VCX2 VCX3A VCX3B VGF VIT VSIG10 WDFY4 WDR45 WIPF3 WWC3 XPOT YIPF6 YWHAE ZCRB1 ZEB1 ZEB2 ZER1 ZFYVE27 ZIC3 ZMIZ1 ZMYM3 ZNF232 ZNF280D ZNF286A ZNF462 ZNF511 ZNF532 ZNF606 ZNF681 ZNF703 ZNF785 ZSCAN4 ZSCAN5B ZZEF1
Column: elife-96850-supp5.xlsx-Sheet_1-gene_name

Paper: PMC11925450 (part 4 of 4)
